Paper: PMC11258296
Gene lists read by software from the paper's tables and supplementary files (Rummagene). Names were converted to human gene symbols, whatever the organism studied; row order is not kept.

Column: 41419_2024_6907_MOESM2_ESM.xlsx-Supplementary_Table_S2-Supplementary_Table_S2_Differentially_expressed_genes_in_PC3_cells_upon_transduction_with_shIER5L; 41419_2024_6907_MOESM2_ESM.xlsx-Supplementary_Table_S2-Unnamed_1
Genes (111): CAPN8, ARSG, FSIP2, RNF44, ARPIN, MIEF1, JDP2, RCC2, SCN3A, CALCRL, HSDL2, RNF144A, PLAT, PTPRR, CMKLR2, RELN, FRK, KRT81, S100A2, PAPPA2, RNF11, PODXL, SLC7A5, TUFT1, QPCTL, IER5L, PCOLCE2, INHBB, S100A1, APOBEC3B, PPM1H, TLR6, SLC35F5, NTS, IGFBP3, IL1RAPL1, PTGES3, AKR1B10, GET3, ARHGEF1, TTC39B, MBOAT2, TFF3, STK32A, NDNF, SAMD3, RHOH, TCN1, ABCA10, CYP27C1, TFEC, GLT8D2, CPM, PXDNL, HNMT, CENPM, SLC25A15, SPINK13, FSCN1, ATP7A, PROS1, E2F8, SEMA3E, LRRC66, ABHD8, KCNJ6, FOXP2, MYH15, CGNL1, NOG, PIERCE2, GPR87, CLEC2B, TAGLN3, GLB1L2, NEURL1, SLC22A3, JPT1, ALDH2, PLIN4, HAPLN1, HK2, PCMTD1, AKR1C3, HMCN1, GNG7, NCF2, TPM3, SLC7A11, TSPAN13, SLITRK6, LIN7A, RPS6KL1, THBS1, METTL21A, GCNT3, ZFTA, DNAH5, STC1, SPDEF, MMP13, REG4, JOSD1, SERPINB7, CAND2, ZFP91, PRRG4, HMOX1, FAM43A, CYBRD1, RFX6

Column: 41419_2024_6907_MOESM2_ESM.xlsx-Supplementary_Table_S4-Unnamed_3
Genes (137): CDH11, GOPC, SYTL2, RNF25, ABCF1, LRCH2, ENTR1, S1PR3, SYAP1, RECQL5, DDX54, CLIP2, HLTF, ATG4C, MAST4, ANK2, PSD3, EGFR, ID1, ALDOA, PHF2, CUL4B, TFPT, TJP2, RAD21, AP1AR, PHF8, DOCK5, UBE2O, ACAP2, IBTK, GRK6, FMN2, TAF3, NCOR1, AAK1, MCM3, UGDH, GAB2, VRK1, PI4KB, TRIO, CMTR1, DLG5, DVL1, PSMD1, RIOK2, MTMR1, PARD3, UNG, CDC42EP1, NCOA3, ATAD1, LMO7, ATF7IP, VAPA, CUX1, TRIM24, ZMYM3, RPAP1, ASPH, MPRIP, ABL1, ALYREF, PGAM1, NAV2, NFIC, ADNP, CDC42EP4, MACF1, NOLC1, RBL2, SNX16, ITGAM, CDK16, TNIK, NFIA, PUM1, BASP1, DLG1, FXR1, MAST2, DAXX, LSG1, DAPK1, KLHL8, RIC8A, FRMD6, PRKDC, FOXO3, JUN, CCAR2, MAP1B, CCDC88A, PCNT, UBQLN2, WRN, RBP1, TLE3, MAGI3, NDRG3, PJA1, STK39, LRCH1, MET, PAGE1, CLIP1, CD2AP, MARK3, CCDC9, UBA1, ANLN, DMD, RIF1, TOP2B, PRCC, NUMA1, ESYT1, GYS1, PIN4, NUP35, ERBIN, CLINT1, TICRR, IRS2, KNOP1, PAK2, TOM1, SRRM1, PHRF1, DDX20, TACC1, SNX17, PEAK1, BICC1, FNBP1, UBE4B
